Paper: PMC6917484
Gene lists read by software from the paper's tables and supplementary files (Rummagene). Names were converted to human gene symbols, whatever the organism studied; row order is not kept.

Column: NIHMS1540630-supplement-Sup_Dat3.xlsx-FM-eSTR_info-gene_name; NIHMS1540630-supplement-Sup_Dat3.xlsx-FM-eSTR_by_SNP_associations-gene_name
Caption: GWAS signals. Overall, 1,380 unique FM-eSTRs are within 1 Mb of GWAS hits (Methods, **Supplementary Data 3**)
Genes (1230): LGR5, KCNIP4, BTLA, TMEM183A, OLFML2A, PDGFRB, EDN3, FLT3LG, EVA1A, UPK3A, DNAJC15, PHTF2, WRN, EXOSC8, PIGV, SBNO1, ABHD14B, ARHGAP40, ASB6, SRR, MOXD1, TMEM178B, PRPF6, TUBB4B, DISP2, CCL23, GNB1L, ADAMTSL3, SIKE1, EHF, USP4, FOXL2NB, RAET1E, PPP2R1B, UBE3C, ALDH1B1, DRC8, VWA7, PLEKHG3, TRIM33, C9orf153, EIF4A3, FOXO6, DHRS4L2, PRIM1, RNF148, CLEC4M, EIF4EBP1, SPDL1, EXOSC2, ALOX5, IFT172, PRCD, TPRN, TMEM71, LRRC39, SMARCE1, TRPV5, LDLRAP1, DHX34, ARB2A, PKIB, HIPK4, LRGUK, PHACTR4, TADA2A, MRPL40, GFUS, KMT5C, MDM2, POLR2C, POU6F2, THBS3, CAMTA2, PRDX3, XRN2, COX4I1, RSPH9, ETFBKMT, TFG, MADCAM1, REXO2, NMNAT3, ESR2, GEN1, GOLGA7, DKK3, CCDC28A, MIS18BP1, ASGR2, PTGES3, CPSF7, GTPBP3, KIF11, VSIG2, ECSIT, ARMC2, DNAJC13, ZNF593, CYP24A1, NIP7, IGDCC4, PTTG2, P4HA3, GPATCH4, TENM4, EDC4, GIGYF2, SVIP, FYB2, NPHP4, ZNF436, KCND3, TOR1A, TMEM150A, PARP1, CRAT, ZNF655, ELF3, ELP4, NEMF, KLK12, ZNF843, RNF152, ZNF737, PCDH20, SLC35F4, PCDHGA6, EP400, KCTD15, WDR41, STAMBPL1, RPLP2, DVL3, AP3S1, ADGRA2, HAGH, CLPP, WDR3, ANKDD1A, RPL14, CRB2, ELAPOR1, MED19, MTMR10, NIPSNAP2, VWA5B1, FGFR4, HELLS, BIN2, NOSTRIN, NFXL1, RPL29, SNX2, RARS2, RAB31, MAEL, DECR2, TTYH1, AGGF1, QRFP, SEMA6C, HCK, ZNF197, NDUFAF7, AGA, SPC25, CHCHD5, TUT4, GSR, TRPM4, MLH1, FCHO1, BCAN, ZNF589, GLE1, LONRF2, RAB7A, GALC, MVB12B, IKBKE, FKBP9, ZBTB43, DENND5A, GRK6, PLXDC2, PF4V1, PLEKHJ1, ITGB3, SPOP, GSDMB, KRT24, CEP135, LRP12, DUS2, DPYSL4, C1orf115, REEP1, FRMD8, MICALL2, STX19, ZFP82, RPL36, CCDC62, DOC2B, STEAP2, LAPTM5, FRY, WDFY3, ZMYM5, CGN, RSL24D1, MMRN1, GGT5, GGCT, DTNBP1, OAT, COG2, GNPAT, LAG3, NFE2L2, BAZ1A, MICB, GLIPR1L2, AURKC, LGALS9C, GSTM4, MYL4, NQO1, MRPL48, DSC1, CHADL, SCUBE2, RBBP5, RIOK2, SLC25A39, DSTYK, SLC27A1, VGLL2, NPTX2, NDUFB10, SST, FGD3, TMEM38B, FBN2, UTS2, VAT1, POMC, ABHD14A, AQR, WDR74, BSDC1, ANGEL2, CCDC81, KCNE1, NUDT13, SLC35C1, GPR157, KHDC4, PTGR1, SLC18A2, SYS1, WNK2, PATL1, TCAF1, SLC6A2, CCN5, NDRG2, RBM23, DNAJC21, CNR1, LRCH4, BSG, BLOC1S2, GPRC5D, UNC13C, GRHPR, SMCO2, GSDMA, SIDT2, RAD52, D2HGDH, CCDC137, TMEM171, ATXN1, PPP2R1A, KCNH4, FOXP2, KRT4, RIPOR1, PROK1, ISCU, IST1, PHF10, SNRNP25, RUFY3, HARS1, NUMA1, ARHGAP17, BDH1, RELL1, MTMR6, GSTK1, CYP4F11, RAMAC, NPLOC4, ZNF257, TTPAL, CNIH3, SLC16A9, IL18BP, SCCPDH, DDX1, TRIM35, SLC44A5, ADAR, DYSF, STX6, RAD51B, EFHD1, FAM177A1, KCNK10, RETREG3, CRTC1, TLX3, MRM3, OGFRL1, POLR2D, SLC36A2, IFT74, TMOD3, IRF2, ACAD10, DZIP3, LZTFL1, CACNB4, CCDC190, RRAGD, CHMP6, QSER1, TPMT, NR2C2AP, CACNG6, MTMR14, DNAAF5, IGFL4, PHAF1, GOLM1, PERP, RNASEH2C, TP53AIP1, CAMK2G, DDX25, SOX2, CD151, BCHE, MED17, FGF1, PRKCSH, EBF4, RCAN3, PLA2G5, DGCR6, BMP8A, NOL10, INTS12, AKAP7, ALAD, CKS2, THAP5, PIGK, ZNF597, ZER1, GAB4, CDC14B, ZNF107, EML4, PAX8, CDK3, CYP2B6, TRAFD1, TMEM74B, PDLIM5, HAS1, UVRAG, RNPEP, MSL1, CHCHD2, ST6GAL2, KLHL41, SERINC2, TXNDC15, COL11A2, CLEC4G, TRPV1, PTGES, USP53, RABGGTB, ZIC1, TOP1MT, SAXO2, KLB, AIFM2, USP33, SF3B6, SMPDL3A, WFDC13, CCDC107, SLC22A23, NDST2, SYT11, TMC7, DHRS4, KCNK1, LTB4R, EXOG, FIBCD1, SLC35E1, TMEM250, ACOT6, GARIN1A, PPP6R1, FOXL1, CDCA5, AP1G2, MERTK, LNPEP, TFEB, OXT, TAPT1, NOP56, HSD17B4, TM7SF3, TEX261, MYO18B, ARHGAP18, STOML1, KAT8, PLA2G12A, GRM2, RC3H2, PPP1R12C, TFB1M, H1-0, ANO8, SNU13, MRPL58, SMYD2, UTP4, SRFBP1, HAPLN1, NES, POLD4, ASXL2, ASAH1, SCYL2, CYP11A1, XCL1, MRPL14, TDP1, KIAA2013, ICMT, CPSF3, UBE3B, GLRX3, SPR, MED24, POLH, MALL, HTATIP2, QTGAL, GCKR, ANKRD29, NEMP2, NAGK, MARK2, HOXC6, CYTH2, CEBPZ, MTPN, TMPRSS7, AUTS2, ZNF790, EEA1, SPSB3, PMM1, SPOCK1, MLYCD, GRIN2B, RDH5, KCNG2, PDCD2, PAAF1, A4GALT, FBXO39, PBX3, GLRX, SNX22, MCUB, DBNDD1, HEXA, CCDC86, GHR, CEP20, MDGA1, FSD1L, CLCNKB, RPS20, CANX, VPS26B, SNTG1, PHF20, STX17, IL4R, H2BC11, CLMP, ZC3H12C, TMEM128, APEH, MYCL, CSRNP2, KLF16, DEPDC4, ADSS1, MAGEL2, TRAF5, PIK3R1, ZSCAN23, OXA1L, SLC10A6, ESAM, TBC1D10C, MECR, KBTBD12, EFNB3, CORO1A, DHRS1, SYNM, TIPIN, SLC38A12, VWA3B, CYSRT1, NUCLEOLIN, INO80, GLTPD2, RNF167, MYO18A, ANKRD53, AIF1, SEMA5A, SFN, RRM1, CDK19, RSPH3, SLC2A8, PRR12, WDR97, IDUA, GRK7, RNF113B, NHERF1, ENOSF1, OR2L2, PRRT1, PRIMPOL, ST6GALNAC3, RAB36, MYPOP, DNAI3, STX3, ZFP69, RPF2, ARMH1, BPHL, PIK3CD, DLG4, ZSCAN31, ZFP1, KIF1B, ASNSD1, SHISA5, NPFFR1, ZNF165, ABHD17C, NAP1L5, KRT15, PPFIBP1, PAIP2B, DDHD2, ABCB9, TBX3, SERPINA1, USP35, RAPH1, CPAMD8, PAK4, TBC1D22A, TOR1B, GSK3B, KBTBD11, TXNDC17, DRAM1, RITA1, LSM4, ZNF587, DOCK5, SSH3, CLYBL, PTGER1, SMKR1, CA2, SBF1, IGIP, PYCR1, LRRC4B, SPAG7, SENP8, WDR86, ONECUT2, SMPD1, NDST3, MGST2, TNS2, PDSS2, PARG, GSPT1, MLEC, NKX2-2, WDR75, SNAI3, PCDHGB2, SLC25A3, MOB1B, ZC3HAV1L, FBXL3, TAOK2, APOE, NAXE, IL17RA, PGM3, MOB3A, POU2F3, ARPC5, PUS3, SMIM13, TMEM176A, CD247, OGA, COG8, ITGB8, S100A16, C11orf24, KRT84, TCTN2, ZNF383, BRF2, HDHD2, PAH, GPNMB, VCF1, NDUFAF6, LRRC36, NFASC, KITLG, TRNT1, SETBP1, IFT122, ULK2, MGME1, NUDT1, SOBP, VIT, ZNF638, SLC15A4, ZNF697, DNASE1L2, CHMP1A, EIF2S1, UPK1A, ATF6, RASIP1, CD207, VKORC1L1, PDE5A, PAXBP1, SAMD4B, ZNF780A, SNAP29, OSTC, ANXA7, GNG8, ZNF143, RAB14, GPD1, ACTR1B, MYLK2, SLC24A4, MESP2, RNF38, SMDT1, FRS2, HOXB8, DMKN, NRG1, ZNF468, MAP3K12, KLF5, OR52W1, SLC35A5, C1QTNF2, GJB5, CCDC40, HIPK3, PGCKA1, USP10, COL6A6, KLC4, ZNF362, VIPR1, RILPL1, KCTD21, CLK4, ZBTB5, NHLRC1, ASPHD1, ZNF419, FAM174C, MYH14, SAE1, C9orf50, CSRNP1, TMEM59, CDKL4, ZBTB16, RCE1, VPS36, BCL7B, PDZRN4, CASP12, POMZP3, FAM221A, RASSF4, CYP4V2, CCAR1, PFKFB3, PVALB, SEPSECS, ZFHX4, RAPGEFL1, ZNF302, CLTCL1, ABCC5, PPP1R18, DPF3, SPATC1L, PRR15L, TIMM8B, DLX4, ARHGAP27, COL16A1, TEK, GJB7, ACTR5, SATB1, NUTM2G, CROCC, ZNF117, ERCC8, HIC1, TMEM117, UQCC1, CALU, DPEP2, CCT6B, WDR25, PRDM2, KIAA0753, CORO1B, GSTO1, MCM9, CAVIN3, POLR3E, MUCL1, ABRAXAS2, PROSER3, COA8, ATP5F1D, HSD17B13, NAPEPLD, MKRN2, FOXRED2, FAM153A, OPA3, BDNF, ITSN2, EEF2, CSNK1G1, TMEM222, ERO1B, ACTMAP, CEP83, ARHGEF19, LYSMD2, ZC3H3, BCAT2, INSYN1, ENDOV, SERP1, ZSCAN29, CPSF4L, FGGY, CNGA1, HSPG2, SLC38A11, BBLN, NFX1, CA14, POLG2, PHLPP2, ADAM23, PIKFYVE, FCHSD2, TDRD9, ACSM6, C5AR2, KCNT1, KIAA1549, ITGA3, TATDN1, FAXDC2, RPS6KB1, ANKEF1, PLEKHF2, ZNF483, RASSF7, ANKDD1B, PPP2R5B, NUDCD2, POU4F1, ZCCHC3, ANAPC5, VAPB, HPS1, CRMP1, OPRL1, FOLH1, LEPROTL1, MCUR1, SYNPR, DNAH2, SIPA1L2, CDC25B, TTC12, DLG1, RPS24, MPP7, C1QL1, RNASEK, NDUFA2, HGSNAT, NPIPB6, RASSF5, PEX12, FAM161A, KLHDC7A, GCK, APIP, TOX, DCAKD, SMIM29, SAP18, CA12, FYCO1, RAB29, LYRM2, TICRR, PRKAR2B, CARMIL1, HTR1F, APLP1, SLC16A4, C10orf88, SYNE1, AGAP3, WASHC2C, FRA10AC1, ACO1, CSNK1G3, MR1, CD84, CPPED1, LMTK3, FDX1, SUOX, SOCS2, HECTD2, SLPI, RPIA, GSTA4, GARIN2, MARVELD2, P2RY6, ZBTB11, GNA12, STRBP, SUSD2, GLS, SEC23B, CFAP418, IMP3, CD36, DPYSL2, MCM8, SLC29A2, NDC1, L1TD1, COP1, ZNF721, KCMF1, ST6GALNAC1, OXCT1, VPS13A, HAUS4, H6PD, STX5, FREY1, GEMIN7, VSTM4, C17orf67, CARD8, ERC1, NUP85, MNMIP1, WDR62, ZNF738, GSTZ1, STAG1, CREB3L2, CCDC32, RASA4B, TRIM66, ATRAID, TBCC, WDR87, TMEM9B, TMEM38A, TSPOAP1, PTCH1, CTNNAL1, ARHGEF35, MGRN1, FYN, CMC1, UPB1, GTF2F2, DCAF7, GNA13, COX16, VSTM2A, TMT1A, ARL3, CIAPIN1, ACAD9, ARHGEF33, STOX1, CSTB, NR2C1, PLK1, NCAN, TRMT2A, SLC35B1, CDC16, FAT3, PPP1R16B, DOK4, ADPRHL1, ZNF713, PCTP, MIS12, SLAMF6, PCGF3, APEX1, CC2D2B, DCAF4, REP15, HACE1, KCNIP2, VWA3A, BRD10, CPEB3, HSD17B12, BDP1, SERTAD3, TSPAN2, SMAD3, SCOC, SLC1A4, EPHX4, ARNT2, RBCK1, PTGS1, RANBP3L, VPS29, RFC4, HIF1AN, ATP5MJ, ABCC2, FBXW5, PDLIM3, EYA4, CCT8, CHRM5, GPR142, DNAH14, SOS1, AGPAT5, TMUB2, EDIL3, PPIL6, TMEM79, HYAL1, GLYCTK, TMEM232, PBX2, GSN, ABCG2, BLMH, ILRUN, CCL22, ZBTB21, PCDHGA9, B4GALNT1, PSPN, CHODL, UBXN10, DRC10, IFT38, MEX3D, SNCA, SPOUT1, HOXB6, SERPINI2, SCN1B, NDUFAF1, NOP10, ASPRV1, TMEM156, NTAQ1, SLC35G1, IFT56, DYNLL1, NFATC4, UHRF2, NCALD, CYP19A1, AKAP13, ELOVL6, SMAP2, STK3, UBE2B, DGLUCY, R3HDM1, CAPZA2, ADPRH, JOSD1, HLTF, FKBPL, PAQR8, DOK2, YBX3, PMP22, NOA1, LYRM9, NCOA2, ATF7IP2, STK24, SPIN1, TXNDC2, MYBPHL, MTMR2, RAB3GAP1, ZNF492, SLC25A23, HEXD, UPF1, SLC46A2, HSPBP1, CRACDL, IRX3, XAB2, HACD2, SAMD14, ECHDC2, USF3, KIF3B, AGTPBP1, METTL2A, PRIMA1, MLXIPL, TMEM8B, DHX16, RASAL2, CMTM8, GZMH, BICD1, NPRL3, H2AC18, SCAF1, OLFM2, FBXL8, FAH, HFE, HOOK2, C22orf39, IRAG2, NREP, LRRC20, FBXL7, ADAMTS18, GIPC1, UTP18, MCTP2, DCC, TTC9C, CARS1, MMUT, PPP2CB, GPCPD1, SFTPD, CYBRD1, DISC1, SLC8A1, UBOX5, CCT2, SLC2A9, HSD17B6, APBA2, CEP97, PLBD2, CCDC97, GRP, TJAP1, CD82, TMPRSS6, OGFOD1, MAMDC2, NUDT12, OGFR, FAM117B, DPEP1, CCL27, NMT1, BTBD3, STK31, NISCH, MRGPRD, ZNF175, DPT, HSPB1, FAM149A, SYNE4, EDEM3, ZDHHC14, NUDT8, ABTB3, ITSN1, KCTD20, PAPPA2, DMTN, THBS4, MINDY3, NOS2, LINS1, SIRT4, NADK, SNRPG, RPUSD3, PDCD11, BCKDHB, CBR3, PRXL2C, RALGAPA2, INTS14, YEATS4, NHLRC2, NR1H4, CDK15, RPA2, TMEM26, PNP, ANKRD54, RAP2A, KIF17, MOCOS, FCN2, RFT1, ABHD15, DCTD, SLCO1C1, MASTL, SNX31, PNPLA1, SCN2B, ERCC3, SMAD9, CCDC170, SGCA, UCP3, LBX2, IFITM3, ITGA9, JUP, SIGLEC14, TMEM74, SMPDL3B, CDKAL1, MARS2, SEMA4A, CDH24, CEP85L, TBC1D7, PTPN4, SYDE2, NTN4, MRPS21, GPBP1, LEKR1, TSHZ2, HPS6, LNPK

Column: NIHMS1540630-supplement-Sup_Tab.xlsx-SuppTable3-Supplementary_Table_3_FM-eSTRs_overlapping_protein-coding_regions
Caption: was restricted to 17 tissues where we had data for at least 100 samples (**Supplementary Table 1**)
Genes (11): DHRS1, RPL29, PAH, IST1, RPL14, HSPBP1, SMPD1, MESP2, GSPT1, SCAF1, POMC

Column: NIHMS1540630-supplement-Sup_Tab.xlsx-SuppTable6-Unnamed_1
Caption: was restricted to 17 tissues where we had data for at least 100 samples (**Supplementary Table 1**)
Genes (213): FAM153A, TMEM176A, RFT1, ZDHHC8, ZNF638, SIDT2, KCNH4, BLOC1S2, MED19, FUT1, GLYCTK, MLEC, SUOX, DYSF, FBN2, POU6F2, TMOD3, RARS2, RASIP1, BCL7B, HACE1, KLF5, NUTM2G, LTB4R, CHMP1A, NDUFA2, TSPOAP1, SIKE1, FAM221A, APEH, RBBP5, FGFR4, LNPEP, CASP12, STK24, POLD4, WDR25, ST6GALNAC3, NKX2-2, ITSN2, MCUR1, LRRC36, RNF148, NOA1, WDR97, PHAF1, IFT74, STX19, SAXO2, CRAT, PIGV, STK31, GALC, ZNF165, C11orf24, ABHD15, FKBPL, DUS2, NIP7, MARS2, SMIM29, CDC16, MICB, TICRR, PAPPA2, ZSCAN23, FRMD8, MNMIP1, THBS3, BCKDHB, EYA4, MLXIPL, ABCB9, WRN, B4GALNT1, TBC1D10C, HSD17B13, VPS36, ACTR5, SLC2A9, ACTR1B, RAB29, SMDT1, LGALS9C, ZFP1, FOXRED2, MECR, RIPOR1, ARHGAP27, FOLH1, ZNF713, UPK1A, IGIP, PRR15L, DDX25, H6PD, TRMT2A, PPP1R18, LRGUK, HAS1, ATAD3B, OGFR, PAIP2B, FOXO6, GRK6, NCOA2, HEXA, C17orf67, IZUMO1, PHLPP2, HCK, CPSF3, POMC, STAG1, CPEB3, SBNO1, RBM23, ZNF697, PTPN4, OGA, PATL1, H2AC18, WNK2, SERTAD3, DCAKD, RPS6KB1, GRM2, H1-0, RAB3GAP1, TCTN2, GSDMA, TMEM9B, ZNF860, ERCC3, CORO1B, ABCC5, CDC14B, ARL3, GPD1L, ILRUN, KIAA0753, RPS20, LZTFL1, ACAP3, PF4V1, CPAMD8, ACOT6, MYBPHL, SMAD9, HFE, PYCR1, HAUS4, TRAF5, KIF11, PDCD11, WDR75, PTGR1, SLC16A9, DISP2, POLR3E, VPS29, R3HDM1, NDUFAF1, VIT, NDUFA6, NUP85, CPPED1, ADAMTSL3, MAEL, YEATS4, HYAL1, UQCC1, FAM177A1, FYN, USP4, PRR12, NPIPB6, C1QL1, XRN2, PRRT1, CEBPZ, BAZ1A, LBX2, SPC25, NCAN, NMT1, SLCO1C1, GNA12, SCAF1, PBX2, KCNG2, ERC1, L1TD1, ERCC8, GARIN2, VSIG2, RNASEH2C, SSH3, VGLL2, SEMA6C, CBR3, SAE1, FKBP9, CHCHD2, SRR, IST1, DSTYK, NOSTRIN, GCK, PMM1, NUDT8, VWA7, ZSCAN29
